Paper: PMC11210131
Gene lists read by software from the paper's tables and supplementary files (Rummagene). Names were converted to human gene symbols, whatever the organism studied; row order is not kept.

Column: 13046_2024_3075_MOESM3_ESM.xls-Table_2_enhancer_target_genes_l-Gene1
Genes (68): ANKRD44, ABCA1, ABTB2, FRMPD4, PAG1, ASAP1, MCHR1, CREB3L1, HBS1L, CD9, TMEM72, LYST, BCL2, SLC23A2, CRLF2, EDN1, WWC2, FOXQ1, GPRIN3, STX18, PCDHA1, ZNF792, RBPJ, CDK6, DENND2B, TTLL1, ZNF704, SH3RF1, MCTP2, HSF2BP, SAMSN1, IRS1, SLC44A1, RLIM, RASSF10, ZFAT, TARP, ANKRD46, CALD1, PFKFB3, ADAM19, NFKBIA, LPIN3, PREP, ANKH, CRYAA, ZNF831, HGF, IGF2BP3, LY86, MFHAS1, ANXA3, AHR, RALBP1, GPR68, CAB39, KANK1, PYGB, GABRR2, PLIN2, ARHGAP12, FAM3C, PTTG1, PPARGC1A, CLNK, SYNE3, TBL1XR1, CD99

Column: 13046_2024_3075_MOESM3_ESM.xls-Table_2_enhancer_target_genes_l-Gene2
Genes (70): RREB1, ENPP6, SLC38A1, AKIP1, NIPSNAP3A, LHFPL3, MSL3, LDHA, IRF4, ERI1, OTULIN, UBE2J1, HACE1, EBF1, CHD7, MAF, HSFX4, RNF19A, HIVEP1, FRAS1, SIK1, DGLUCY, HDAC9, SLC16A2, RASSF2, TRA2A, SAMD9, VWF, DENND4C, CYREN, ENTPD6, CD99, ADCY8, NYAP2, DGKZ, PDHX, NEK1, TWSG1, AKR1C4, LCP2, NFAT5, SLC12A7, ACSL1, RAB28, FOXF2, MSX1, NAT10, ST13, TOMM20, HPN, WNT16, MYB, NID1, IL12B, HSF2BP, PRORP, BAX, KDSR, ETS1, AMPH, ARFGAP3, PGAP1, PSPH, AFDN, BMAL1, ZHX3, RASSF4, PRKCQ, NIPAL4, SNX13

Column: 13046_2024_3075_MOESM3_ESM.xls-Table_2_enhancer_target_genes_l-Gene3
Genes (51): APIP, SPAG1, CEBPB, GTF3C3, C1QTNF2, IL12B, SSR1, PLEKHG6, PHACTR1, CD38, UCN3, RRAGD, NDUFV2, TMEM230, FNDC9, STX18, RBM34, AGBL3, AMBRA1, CYB5B, MTMR1, FTL, DCTD, CCT6A, IRF2, RAB2A, DUSP22, KMT2E, ABHD12, GTF2H1, MYC, PLCG1, STARD3NL, TAF7, A4GALT, ASCL3, PSMA6, POPDC1, XPNPEP3, SLC44A1, LMO2, ASMT, MALSU1, BMP2K, AGR3, ADRA1B, RPS6KA5, SLC38A2, CRYAA, DEPP1, ARHGAP6

Column: 13046_2024_3075_MOESM3_ESM.xls-Table_2_enhancer_target_genes_l-Gene4
Genes (29): KCNMB1, GYG2, CAGE1, CD44, TSPAN13, CCNG1, TMEM9B, ARID4B, FUT1, EXOC2, CAPRIN1, SRPK2, PTPN1, CCDC150, TERF2, CHD6, ANKRD6, CYB5R3, RNF145, PPP2R3C, PRDM1, TUBAL3, ATG13, FAM221A, HPS5, CYFIP2, WDR91, SUMF2, SLC25A17

Column: 13046_2024_3075_MOESM3_ESM.xls-Table_2_enhancer_target_genes_l-Gene5
Genes (9): VOPP1, FUT2, HDAC3, ATG5, HMMR, SOX30, KCNIP1, SLC1A2, STK31

Column: 13046_2024_3075_MOESM4_ESM.xls-Table_4-Transciption_Factor
Genes (10): RUNX2, ELK4, FOSL2, JUN, RUNX1, ATF3, EBF1, ETV4, ETS1, ERG
